Paper: PMC9503169
Gene lists read by software from the paper's tables and supplementary files (Rummagene). Names were converted to human gene symbols, whatever the organism studied; row order is not kept.

Column: ijms-23-10663.nxml--Unnamed_0
Caption: Secretome was examined after 24 h of culture of all 17 PDAC cell lines (**Table 1**)  Evaluation of secretome according to the different stemness degreespg/mL/24 hHigh-abundance secreted proteins >1000 pg/mLVEGFCXCL-1CXCL8PDGFMIFIntermediate-abundance secreted proteins 1000—50 pg/mLCXCL12SCGF-bCXCL10IL-6IFN-gCCL5IL-12p70LIFM-CSFSCFIL-7IL-1RAIL-13Low-abundance secreted proteins <50 pg/mLG-CSFIL-4CCL3IL-10CXCL9IL-18IL1aCCL2TNF-aHGFCCL27IL-9CCL4CCL7bNGFIL-2RaUnder the limit of detectionCCL11IL-15GM-CSFIL-12p40IL1bIL-5FGFbIL-16IL-3IL-2IFNa2TNF-bTRAILIL-17
Genes (30): CCL11, CCL2, CCL27, CCL3, CCL4, CCL5, CCL7, CXCL10, CXCL12, CXCL8, CXCL9, HGF, IL10, IL13, IL15, IL17A, IL18, IL2, IL3, IL4, IL5, IL6, IL7, IL9, KITLG, LIF, MIF, TNF, TNFSF10, VEGFA
